Gene lists read by software from the paper's tables and supplementary files (Rummagene). Names were converted to human gene symbols, whatever the organism studied; row order is not kept.

Genes (125): ACTR3, AP5M1, ATP11B, ATP6V1A, ATP8B4, BAZ1A, CAPZA2, CASP1, CD164, CD19, CD36, CPOX, CTSO, CYP1B1, CYTIP, DAB2, DAPP1, DCP2, DDX39A, DEGS1, DICER1, DPYD, DSE, DUSP2, ECHDC1, EIF3M, EPB41L3, EVI2A, FAM117B, FH, FLI1, GASK1B, GCA, GIMAP1, GIMAP2, GIMAP4, GLA, GLRX, GPBP1L1, GPR162, HAVCR2, HIGD1A, HLA-DQB1, HNMT, IBTK, IFIH1, IFNGR1, KCTD12, KCTD6, KLF6, LCN2, LEPROTL1, LILRB3, LIPA, LPAR6, MBNL1, MCOLN2, MFSD1, MIS18BP1, MMD, MOSPD2, MRPS31, MS4A4A, MS4A6A, MTF2, MTMR11, NDEL1, NFE2, NPL, NT5C3A, OXR1, PAPOLA, PARP9, PCMT1, PCNX4, PLD3, PPCS, PPT1, RAB10, RAB32, RAB8B, RAMAC, RBM38, RCBTB2, RECK, RGS18, RNF20, RNPC3, RTN4, SAMD9, SDCBP, SDHD, SH3YL1, SLA, SLC35A1, SNAP23, SOCS2, STX2, STX6, SYNJ1, TFG, TIA1, TICAM2, TLR1, TLR8, TM9SF3, TMED7, TMEM170B, TMX1, TMX3, TNFSF10, TRMT13, TSC22D1, TSPAN4, TST, TUBD1, UBLCP1, VPS36, WASHC4, WIPF1, YWHAG, YY1, ZBTB11, ZNF467, ZSWIM6
Column: pone.0239654.s008.xlsx-Figure_1A_AAMBLvsAAMAB-symbol_1
Caption: HLA-DQB1, CD19, MCOLN2, RMBM38, DDX39, and KLF6 and the remaining 120 were down-regulated (see **S2 File**)  Gene expression values and all pathway lists for Figs 1–4, S1–S3 Figs, and miRNA target list.(XLSX)  Click here for additional data file

Genes (971): AASDHPPT, ABAT, ABCA5, ABCB7, ABCC5, ABCD3, ABHD17B, ABHD8, ABL1, ABR, ACAD8, ACADM, ACAP2, ACLY, ACSL3, ACSL4, ACSL5, ACTN4, ADAM10, ADAM17, ADAMTSL4, ADARB1, ADD3, ADO, ADPRM, ADSS2, AGFG1, AGL, AGTPBP1, AHCTF1, AK2, AKAP11, AKAP7, AKT1, ALDH1A1, ALG8, ALS2, ANAPC4, ANKFY1, ANKRD12, ANKRD17, ANKRD28, ANTKMT, ANXA7, AP1S2, ARAP1, ARFGAP1, ARFGEF1, ARFIP1, ARHGAP18, ARHGDIA, ARHGEF1, ARID2, ARID4A, ARK2N, ARL2, ARL5A, ARL8B, ARPC5, ASAP1, ASAP2, ASCC3, ASIC1, ASXL2, ATAD1, ATF1, ATG10, ATL2, ATM, ATOSA, ATP1B3, ATP2A2, ATP2B1, ATP2C1, ATP5F1D, ATP6V1A, ATP7A, ATP8B4, ATXN10, BACC1, BANK1, BCAS2, BCLAF3, BEX4, BICRA, BICRAL, BID, BIRC3, BLTP3A, BOD1, BOLA2, BRWD3, BSG, BTAF1, BTN2A2, C10orf88, C1D, C1GALT1C1, C2CD5, C3AR1, C6orf62, C9orf72, CA2, CABP7, CALR, CAND1, CANX, CAPRIN1, CAPZA1, CAPZA2, CARD16, CASP1, CASP2, CASP4, CAST, CBLN3, CCDC18, CCNC, CCNG1, CCNT2, CCP110, CCPG1, CCT4, CD164, CD36, CD44, CD46, CD47, CD99, CDC14A, CDC40, CEBPZ, CENPC, CENPK, CEP290, CEP57, CEP63, CEP83, CEP95, CHD1, CHMP2B, CHMP5, CKAP2, CLEC12B, CLEC2D, CLEC4D, CLIP4, CLN5, CLTC, CLYBL, CNGB1, CNIH4, CNOT8, COMMD8, COP1, COPB1, COPE, COQ10A, CORO1A, CPEB3, CPNE8, CPOX, CRBN, CREBZF, CRIP1, CRY1, CSNK1D, CSNK1G3, CSPP1, CSTF2, CTLA4, CTR9, CTRL, CTSD, CTSL, CTSO, CUL4A, CUL5, CYB5R1, CYB5R3, CYBA, CYFIP1, CYP1B1, CYP2J2, CYP51A1, CYRIB, CYSLTR1, CYTH3, CYTIP, DAAM1, DARS2, DBR1, DCAF6, DCAKD, DCTN1, DCTN4, DDX46, DDX52, DEK, DENND2B, DENND4A, DFFB, DGCR6, DHDDS, DHRS1, DHX37, DICER1, DIP2B, DIPK2A, DISP1, DMXL1, DNAJA2, DNAJA3, DNAJA4, DNAJB14, DNAJC10, DNAJC15, DNAJC2, DNMT1, DOCK11, DPH6, DPP4, DPYD, DR1, DSTYK, DTX2, DUSP6, EBF1, ECHDC1, EDA, EDEM3, EEF1A1, EEIG2, EHBP1L1, EIF1AX, EIF3E, EIF5, ELK4, EMC1, EMILIN2, EML3, EMP3, EPB41L3, EPS15, ERBIN, ERGIC3, ERI1, ERICH1, ERO1B, ETNK1, EVI2A, EVI2B, EXO5, EXOC1, EXOC4, EXOC6, FAF2, FAM117B, FAM120A, FAM120AOS, FAM135A, FAM13A, FAM13B, FAM3C, FAM76B, FAM89A, FAM89B, FBXL3, FBXO11, FBXO22, FBXO28, FBXO32, FBXO34, FCHO2, FEZ2, FGFR1OP2, FGGY, FH, FKBP3, FLI1, FNDC3A, FOXN2, FPR3, FRG1, FRYL, FYTTD1, G2E3, G3BP1, GABPA, GALK2, GAPVD1, GART, GASK1B, GBP2, GCH1, GFM1, GFM2, GGACT, GID8, GIMAP2, GLA, GLB1L, GLMP, GMEB2, GMFB, GMPR2, GMPS, GNA13, GNAI2, GNPAT, GOLGA5, GOLIM4, GORAB, GPBP1L1, GPR108, GPR162, GPR183, GRAMD1C, GTF2F2, GTPBP4, GZMM, H2AJ, HACD2, HACL1, HAT1, HAVCR2, HBA1, HCFC1R1, HCST, HDAC2, HDAC4, HDHD5, HEBP1, HEBP2, HERC4, HHEX, HIGD1A, HIGD2A, HIPK3, HK2, HMBS, HMGCL, HNMT, HNRNPA2B1, HNRNPAB, HNRNPDL, HPCAL1, HPCAL4, HPSE, HS2ST1, HSD17B12, HSPA5, IBTK, ICE1, ICE2, IDE, IDI1, IDS, IER3IP1, IFIH1, IFNGR1, IFT74, IGLL1, IL12RB1, ILF3, INSIG1, INTS13, INTS14, INTS2, INTS6L, INTS8, IPO11, IREB2, IRF3, ITM2A, IVNS1ABP, JAK2, JDP2, JKAMP, JMY, KANSL1, KANSL2, KBTBD7, KCTD6, KDM2B, KIAA0232, KIAA0753, KIFAP3, KIZ, KLHDC3, KLHL2, KLHL5, KPNA2, KTN1, KYAT3, L3MBTL1, LACTB, LACTB2, LAMP2, LARP1B, LARP4, LCP2, LGALS3, LGALS8, LIG4, LILRA2, LIMS1, LIN7C, LINS1, LIPA, LPAR3, LPAR6, LPGAT1, LRRC37B, LRRC39, LRRC40, LRRC41, LRRC42, LSM8, LTB4R, LTBP4, LTN1, LUC7L3, LYSMD2, LYSMD3, MAFB, MAK16, MALT1, MAML3, MAN1A1, MAN2A1, MAP4K3, MAP4K5, MAP6D1, MBD2, MBNL1, MBNL2, MBP, MCM9, MCTS1, ME2, MED14, MED25, MED6, MEGF9, METAP2, METTL18, METTL25, METTL9, MFF, MFN1, MFSD1, MIB2, MIGA1, MIS18A, MKKS, MLLT10, MMADHC, MOB1A, MOB1B, MORC3, MPHOSPH6, MPHOSPH9, MPZL2, MRPS14, MRTFB, MTERF3, MTHFD2L, MTMR6, MTRR, MTX2, MUC1, MVP, MYNN, MYO1B, MYO1G, MYO5A, N4BP2L1, NAPRT, NARS1, NCOA1, NDFIP1, NDUFAF5, NEBL, NEDD1, NEDD9, NEK1, NELFB, NFATC3, NFE2L2, NFKB1, NFX1, NIF3L1, NIN, NIPBL, NKIRAS1, NLGN1, NMD3, NOC3L, NPHP3, NPTN, NR1H2, NR1H3, NR2C1, NRIP1, NSDHL, NSMAF, NSMCE4A, NSRP1, NSUN6, NT5C2, NT5DC1, NUMB, NUP155, NUP54, NXT2, OPA1, ORMDL1, OSBPL11, OSBPL7, OSBPL8, OSGEP, OSTC, OTUD1, OXR1, P2RY2, PABIR2, PABIR3, PABPC3, PAG1, PAK1IP1, PAPOLA, PAQR3, PARN, PARVB, PAXBP1, PAXX, PCF11, PCGF5, PCM1, PCMT1, PCMTD1, PCNP, PCNX4, PCTP, PDE8A, PDK1, PDPK1, PDS5A, PELI2, PES1, PEX3, PGGT1B, PGK1, PHC1, PHF11, PHF20L1, PHF23, PHF3, PI4K2B, PIBF1, PIK3AP1, PIK3C2A, PIK3CA, PIK3R1, PIK3R5, PIMREG, PIP4P2, PKIA, PKN1, PLA2G4C, PLA2G7, PLD3, PLEC, PLEKHF2, PLS3, PMPCB, PMS2, PNPT1, POLB, POLI, POLR2K, PON2, POT1, PPFIA1, PPFIBP2, PPM1B, PPP1CC, PPP1R12A, PPP1R16A, PPP2CB, PPP2R3C, PPP6C, PPT1, PPWD1, PRCP, PRDM10, PRDX6, PRKDC, PRKRA, PRKX, PRP4K, PRPF38B, PRPF39, PRPS2, PRRC2A, PSEN1, PSIP1, PSMA1, PSMC3, PSPH, PTAR1, PTBP3, PTCD1, PTEN, PTGES3, PTP4A2, PTPN2, PTPN22, PURA, PYGL, QDPR, R3HDM1, RAB10, RAB1A, RAB22A, RAB2B, RAB33B, RAB39B, RAB3GAP1, RAB8B, RABAC1, RABGEF1, RAD21, RALA, RALGAPA1, RALY, RAN, RANGRF, RAP1B, RAPGEF2, RASA1, RASL10A, RBM12, RBM7, RCBTB2, RCCD1, RDX, RECK, RECQL, REEP5, REV1, REX1BD, REXO2, RFC4, RFK, RFNG, RGMB, RGS12, RHBDD2, RHOT1, RIF1, RINT1, RIOX2, RNASEL, RNF138, RNF14, RNF20, RNPC3, RPF2, RPS6KB1, RPS6KC1, RPUSD4, RRAGB, RRM1, RRM2B, RSBN1, RSBN1L, RSL24D1, RTN3, RTN4, RTTN, RUFY2, S1PR4, SAMSN1, SCAF11, SCAMP1, SCO1, SCRIB, SCYL3, SEC22A, SEC23IP, SEC24B, SEH1L, SEL1L, SELENOT, SEMA3F, SERPINE2, SETD3, SETD6, SETDB2, SF3B4, SGK3, SGSH, SH3BGRL, SH3GL1, SH3YL1, SHLD2, SHMT1, SHPRH, SIRT1, SIRT4, SLC25A13, SLC25A16, SLC25A39, SLC25A53, SLC26A2, SLC30A5, SLC33A1, SLC35A3, SLC35B3, SLC36A4, SLC38A2, SLC38A6, SLC40A1, SLC4A7, SLC71A1, SLC75A1, SLF1, SLK, SLMAP, SMAD4, SMAD5, SMARCA2, SMARCA4, SMARCA5, SMARCB1, SMARCE1, SMC2, SMC4, SMCO4, SMPDL3A, SNAP23, SNAPC4, SNAPIN, SNRNP70, SNX10, SNX14, SNX16, SNX6, SOAT1, SOCS2, SORD, SOWAHC, SP110, SP3, SPAG9, SPAST, SPATA4, SPATA7, SPRED1, SPTLC2, SPTSSA, SRM, SRP72, SRP9, SRPK1, SRRM1, SRSF11, SRSF3, SS18, SS18L1, SSR1, STAG1, STAM, STAP1, STIL, STK3, STRADA, STRADB, STRAP, STUB1, STX12, STX2, STX6, STXBP3, SUCO, SULT1A1, SUMO2, SUMO4, SUOX, SUZ12, SVIL, SWT1, SYCP2, SYNJ1, SYNRG, TAB2, TADA1, TAF10, TAMM41, TASL, TBC1D15, TBCE, TCP1, TDRD7, TDRD9, TECR, TERF1, TFAM, TFCP2, TFRC, TGOLN2, THEM6, THOC5, THUMPD1, TIA1, TICAM2, TIMM8A, TIPRL, TLE4, TLR1, TLR8, TM2D1, TM6SF1, TM9SF2, TMED7, TMEM115, TMEM126B, TMEM134, TMEM150A, TMEM165, TMEM167B, TMEM170B, TMEM184C, TMEM205, TMEM41B, TMEM70, TMOD2, TMTC4, TMUB1, TMX1, TMX3, TNFSF10, TOGARAM1, TOMM40, TPK1, TPP2, TRA2B, TRAK1, TRAPPC6B, TRIAP1, TRIP12, TRMT10C, TRMT1L, TSEN15, TSN, TSPAN17, TSPAN31, TSPAN32, TSPO, TST, TTC13, TTF2, TUBD1, TUBE1, TXNRD2, TYW1B, UBA3, UBA5, UBE2A, UBE2G1, UBE2Q1, UBE2Q2, UBE3A, UBE4A, UBIAD1, UBR3, UBR5, UBXN8, UFL1, UHRF2, ULK2, UNC13D, UPF2, UPF3B, UQCC1, USO1, USP1, USP10, USP14, USP16, USP38, USP9X, UTP15, UTP4, VAPA, VAV3, VBP1, VCF2, VCPKMT, VMP1, VPS13A, VPS26A, VPS36, VPS37A, VRK1, VWA8, WASHC4, WDR18, WDR81, WSB1, WWP1, XAB2, XPO4, XPO7, XPR1, YARS1, YIF1A, YIF1B, YPEL2, YTHDC2, YY1, ZAP70, ZBTB11, ZBTB24, ZBTB35, ZC3H3, ZC3HC1, ZDHHC17, ZDHHC9, ZFAND6, ZFC3H1, ZFP36L1, ZFP90, ZFPM1, ZFR, ZFX, ZMAT1, ZMYM1, ZMYM2, ZNF14, ZNF184, ZNF195, ZNF20, ZNF22, ZNF236, ZNF254, ZNF383, ZNF43, ZNF431, ZNF467, ZNF493, ZNF559, ZNF567, ZNF586, ZNF626, ZNF644, ZNF654, ZNF675, ZNF681, ZNF683, ZNF700, ZNF708, ZNF714, ZNF80, ZNF83, ZNG1E, ZNHIT6, ZSWIM6, ZZZ3
Column: pone.0239654.s008.xlsx-Figure_1B_AAFBLvsAAFAB-symbol_1

Genes (10): AIM2, ANO9, BLK, CD68, EBF1, FBP1, FCN1, FCRL5, HLA-DQB1, MCOLN2
Column: pone.0239654.s008.xlsx-Figure_1D_WFBLvsWFAB-symbol_1

Genes (1035): AASDHPPT, ABAT, ABCA5, ABCB7, ABCC5, ABCD3, ABHD17B, ABHD8, ABL1, ABR, ACAD8, ACADM, ACAP2, ACLY, ACSL3, ACSL4, ACSL5, ACTN4, ACTR3, ADAM10, ADAM17, ADAMTSL4, ADARB1, ADD3, ADO, ADPRM, ADSS2, AGFG1, AGL, AGTPBP1, AHCTF1, AIM2, AK2, AKAP11, AKAP7, AKT1, ALDH1A1, ALG8, ALS2, ANAPC4, ANKFY1, ANKRD12, ANKRD17, ANKRD28, ANO9, ANTKMT, ANXA7, AP1S2, AP5M1, ARAP1, ARFGAP1, ARFGEF1, ARFIP1, ARHGAP18, ARHGDIA, ARHGEF1, ARID2, ARID4A, ARK2N, ARL2, ARL5A, ARL8B, ARPC5, ASAP1, ASAP2, ASCC3, ASIC1, ASXL2, ATAD1, ATF1, ATG10, ATL2, ATM, ATOSA, ATP11B, ATP1B3, ATP2A2, ATP2B1, ATP2C1, ATP5F1D, ATP6V1A, ATP7A, ATP8B4, ATXN10, BACC1, BANK1, BAZ1A, BCAS2, BCLAF3, BEX4, BICRA, BICRAL, BID, BIRC3, BLK, BLTP3A, BOD1, BOLA2, BRWD3, BSG, BTAF1, BTN2A2, C10orf88, C1D, C1GALT1C1, C2CD5, C3AR1, C6orf62, C9orf72, CA2, CABP7, CALR, CAND1, CANX, CAPRIN1, CAPZA1, CAPZA2, CARD16, CASP1, CASP2, CASP4, CAST, CBLN3, CCDC18, CCNC, CCNG1, CCNT2, CCP110, CCPG1, CCT4, CD164, CD19, CD36, CD44, CD46, CD47, CD68, CD99, CDC14A, CDC40, CEBPZ, CENPC, CENPK, CEP290, CEP57, CEP63, CEP83, CEP95, CHD1, CHMP2B, CHMP5, CKAP2, CLEC12B, CLEC2D, CLEC4D, CLIP4, CLN5, CLTC, CLYBL, CNGB1, CNIH4, CNOT8, COMMD8, COP1, COPB1, COPE, COQ10A, CORO1A, CPEB3, CPNE8, CPOX, CRBN, CREBZF, CRIP1, CRY1, CSNK1D, CSNK1G3, CSPP1, CSTF2, CTLA4, CTR9, CTRL, CTSD, CTSL, CTSO, CUL4A, CUL5, CYB5R1, CYB5R3, CYBA, CYFIP1, CYP1B1, CYP2J2, CYP51A1, CYRIB, CYSLTR1, CYTH3, CYTIP, DAAM1, DAB2, DAPP1, DARS2, DBR1, DCAF6, DCAKD, DCP2, DCTN1, DCTN4, DDX39A, DDX46, DDX52, DEGS1, DEK, DENND2B, DENND4A, DFFB, DGCR6, DHDDS, DHRS1, DHX37, DICER1, DIP2B, DIPK2A, DISP1, DMXL1, DNAJA2, DNAJA3, DNAJA4, DNAJB14, DNAJC10, DNAJC15, DNAJC2, DNMT1, DOCK11, DPH6, DPP4, DPYD, DR1, DSE, DSTYK, DTX2, DUSP2, DUSP6, EBF1, ECHDC1, EDA, EDEM3, EEF1A1, EEIG2, EHBP1L1, EIF1AX, EIF3E, EIF3M, EIF5, ELK4, EMC1, EMILIN2, EML3, EMP3, EPB41L3, EPS15, ERBIN, ERGIC3, ERI1, ERICH1, ERO1B, ETNK1, EVI2A, EVI2B, EXO5, EXOC1, EXOC4, EXOC6, FAF2, FAM117B, FAM120A, FAM120AOS, FAM135A, FAM13A, FAM13B, FAM3C, FAM76B, FAM89A, FAM89B, FBP1, FBXL3, FBXO11, FBXO22, FBXO28, FBXO32, FBXO34, FCHO2, FCN1, FCRL5, FEZ2, FGFR1OP2, FGGY, FH, FKBP3, FLI1, FNDC3A, FOXN2, FPR3, FRG1, FRYL, FYTTD1, G2E3, G3BP1, GABPA, GALK2, GAPVD1, GART, GASK1B, GBP2, GCA, GCH1, GFM1, GFM2, GGACT, GID8, GIMAP1, GIMAP2, GIMAP4, GLA, GLB1L, GLMP, GLRX, GMEB2, GMFB, GMPR2, GMPS, GNA13, GNAI2, GNPAT, GOLGA5, GOLIM4, GORAB, GPBP1L1, GPR108, GPR162, GPR183, GRAMD1C, GTF2F2, GTPBP4, GZMM, H2AJ, HACD2, HACL1, HAT1, HAVCR2, HBA1, HCFC1R1, HCST, HDAC2, HDAC4, HDHD5, HEBP1, HEBP2, HERC4, HHEX, HIGD1A, HIGD2A, HIPK3, HK2, HLA-DQB1, HMBS, HMGCL, HNMT, HNRNPA2B1, HNRNPAB, HNRNPDL, HPCAL1, HPCAL4, HPSE, HS2ST1, HSD17B12, HSPA5, IBTK, ICE1, ICE2, IDE, IDI1, IDS, IER3IP1, IFIH1, IFNGR1, IFT74, IGLL1, IL12RB1, ILF3, INSIG1, INTS13, INTS14, INTS2, INTS6L, INTS8, IPO11, IREB2, IRF3, ITM2A, IVNS1ABP, JAK2, JDP2, JKAMP, JMY, KANSL1, KANSL2, KBTBD7, KCTD12, KCTD6, KDM2B, KIAA0232, KIAA0753, KIFAP3, KIZ, KLF6, KLHDC3, KLHL2, KLHL5, KPNA2, KTN1, KYAT3, L3MBTL1, LACTB, LACTB2, LAMP2, LARP1B, LARP4, LCN2, LCP2, LEPROTL1, LGALS3, LGALS8, LIG4, LILRA2, LILRB3, LIMS1, LIN7C, LINS1, LIPA, LPAR3, LPAR6, LPGAT1, LRRC37B, LRRC39, LRRC40, LRRC41, LRRC42, LSM8, LTB4R, LTBP4, LTN1, LUC7L3, LYSMD2, LYSMD3, MAFB, MAK16, MALT1, MAML3, MAN1A1, MAN2A1, MAP4K3, MAP4K5, MAP6D1, MBD2, MBNL1, MBNL2, MBP, MCM9, MCOLN2, MCTS1, ME2, MED14, MED25, MED6, MEGF9, METAP2, METTL18, METTL25, METTL9, MFF, MFN1, MFSD1, MIB2, MIGA1, MIS18A, MIS18BP1, MKKS, MLLT10, MMADHC, MMD, MOB1A, MOB1B, MORC3, MOSPD2, MPHOSPH6, MPHOSPH9, MPZL2, MRPS14, MRPS31, MRTFB, MS4A4A, MS4A6A, MT1E, MTERF3, MTF2, MTHFD2L, MTMR11, MTMR6, MTRR, MTX2, MUC1, MVP, MYNN, MYO1B, MYO1G, MYO5A, N4BP2L1, NAPRT, NARS1, NCOA1, NDEL1, NDFIP1, NDUFAF5, NEBL, NEDD1, NEDD9, NEK1, NELFB, NFATC3, NFE2, NFE2L2, NFKB1, NFX1, NIF3L1, NIN, NIPBL, NKIRAS1, NLGN1, NMD3, NOC3L, NPHP3, NPL, NPTN, NR1H2, NR1H3, NR2C1, NRIP1, NSDHL, NSMAF, NSMCE4A, NSRP1, NSUN6, NT5C2, NT5C3A, NT5DC1, NUMB, NUP155, NUP54, NXT2, OPA1, ORMDL1, OSBPL11, OSBPL7, OSBPL8, OSGEP, OSTC, OTUD1, OXR1, P2RY2, PABIR2, PABIR3, PABPC3, PAG1, PAK1IP1, PAPOLA, PAQR3, PARN, PARP9, PARVB, PAXBP1, PAXX, PCF11, PCGF5, PCM1, PCMT1, PCMTD1, PCNP, PCNX4, PCTP, PDE8A, PDK1, PDPK1, PDS5A, PELI2, PES1, PEX3, PGGT1B, PGK1, PHC1, PHF11, PHF20L1, PHF23, PHF3, PI4K2B, PIBF1, PIK3AP1, PIK3C2A, PIK3CA, PIK3R1, PIK3R5, PIMREG, PIP4P2, PKIA, PKN1, PLA2G4C, PLA2G7, PLD3, PLEC, PLEKHF2, PLS3, PMPCB, PMS2, PNPT1, POLB, POLI, POLR2K, PON2, POT1, PPCS, PPFIA1, PPFIBP2, PPM1B, PPP1CC, PPP1R12A, PPP1R16A, PPP2CB, PPP2R3C, PPP6C, PPT1, PPWD1, PRCP, PRDM10, PRDX6, PRKDC, PRKRA, PRKX, PRP4K, PRPF38B, PRPF39, PRPS2, PRRC2A, PSEN1, PSIP1, PSMA1, PSMC3, PSPH, PTAR1, PTBP3, PTCD1, PTEN, PTGES3, PTP4A2, PTPN2, PTPN22, PURA, PYGL, QDPR, R3HDM1, RAB10, RAB1A, RAB22A, RAB2B, RAB32, RAB33B, RAB39B, RAB3GAP1, RAB8B, RABAC1, RABGEF1, RAD21, RALA, RALGAPA1, RALY, RAMAC, RAN, RANGRF, RAP1B, RAPGEF2, RASA1, RASL10A, RBM12, RBM38, RBM7, RCBTB2, RCCD1, RDX, RECK, RECQL, REEP5, REV1, REX1BD, REXO2, RFC4, RFK, RFNG, RGMB, RGS12, RGS18, RHBDD2, RHOT1, RIF1, RINT1, RIOX2, RNASEL, RNF138, RNF14, RNF20, RNPC3, RPF2, RPS6KB1, RPS6KC1, RPUSD4, RRAGB, RRM1, RRM2B, RSBN1, RSBN1L, RSL24D1, RTN3, RTN4, RTTN, RUFY2, S1PR4, SAMD9, SAMSN1, SCAF11, SCAMP1, SCO1, SCRIB, SCYL3, SDCBP, SDHD, SEC22A, SEC23IP, SEC24B, SEH1L, SEL1L, SELENOT, SEMA3F, SERPINE2, SETD3, SETD6, SETDB2, SF3B4, SGK3, SGSH, SH3BGRL, SH3GL1, SH3YL1, SHLD2, SHMT1, SHPRH, SIRT1, SIRT4, SLA, SLC25A13, SLC25A16, SLC25A39, SLC25A53, SLC26A2, SLC30A5, SLC33A1, SLC35A1, SLC35A3, SLC35B3, SLC36A4, SLC38A2, SLC38A6, SLC40A1, SLC4A7, SLC71A1, SLC75A1, SLF1, SLK, SLMAP, SMAD4, SMAD5, SMARCA2, SMARCA4, SMARCA5, SMARCB1, SMARCE1, SMC2, SMC4, SMCO4, SMPDL3A, SNAP23, SNAPC4, SNAPIN, SNRNP70, SNX10, SNX14, SNX16, SNX6, SOAT1, SOCS2, SORD, SOWAHC, SP110, SP3, SPAG9, SPAST, SPATA4, SPATA7, SPRED1, SPTLC2, SPTSSA, SRM, SRP72, SRP9, SRPK1, SRRM1, SRSF11, SRSF3, SS18, SS18L1, SSR1, SSR4, STAG1, STAM, STAP1, STIL, STK3, STRADA, STRADB, STRAP, STUB1, STX12, STX2, STX6, STXBP3, SUCO, SULT1A1, SUMO2, SUMO4, SUOX, SUZ12, SVIL, SWT1, SYCP2, SYNJ1, SYNRG, TAB2, TADA1, TAF10, TAMM41, TASL, TBC1D15, TBCE, TCP1, TDRD7, TDRD9, TECR, TERF1, TFAM, TFCP2, TFG, TFRC, TGOLN2, THEM6, THOC5, THUMPD1, TIA1, TICAM2, TIMM8A, TIPRL, TLE4, TLR1, TLR8, TM2D1, TM6SF1, TM9SF2, TM9SF3, TMED7, TMEM115, TMEM126B, TMEM134, TMEM150A, TMEM165, TMEM167B, TMEM170B, TMEM184C, TMEM205, TMEM41B, TMEM70, TMOD2, TMTC4, TMUB1, TMX1, TMX3, TNFSF10, TOGARAM1, TOMM40, TPK1, TPP2, TRA2B, TRAK1, TRAPPC6B, TRIAP1, TRIP12, TRMT10C, TRMT13, TRMT1L, TSC22D1, TSEN15, TSN, TSPAN17, TSPAN31, TSPAN32, TSPAN4, TSPO, TST, TTC13, TTF2, TUBD1, TUBE1, TXNRD2, TYW1B, UBA3, UBA5, UBE2A, UBE2G1, UBE2Q1, UBE2Q2, UBE3A, UBE4A, UBIAD1, UBLCP1, UBR3, UBR5, UBXN8, UFL1, UHRF2, ULK2, UNC13D, UPF2, UPF3B, UQCC1, USO1, USP1, USP10, USP14, USP16, USP38, USP9X, UTP15, UTP4, VAPA, VAV3, VBP1, VCF2, VCPKMT, VMP1, VPS13A, VPS26A, VPS36, VPS37A, VRK1, VWA8, WASHC4, WDR18, WDR81, WIPF1, WSB1, WWP1, XAB2, XPO4, XPO7, XPR1, YARS1, YIF1A, YIF1B, YPEL2, YTHDC2, YWHAG, YY1, ZAP70, ZBTB11, ZBTB24, ZBTB35, ZC3H3, ZC3HC1, ZDHHC17, ZDHHC9, ZFAND6, ZFC3H1, ZFP36L1, ZFP90, ZFPM1, ZFR, ZFX, ZMAT1, ZMYM1, ZMYM2, ZNF14, ZNF184, ZNF195, ZNF20, ZNF22, ZNF236, ZNF254, ZNF383, ZNF43, ZNF431, ZNF467, ZNF493, ZNF559, ZNF567, ZNF586, ZNF626, ZNF644, ZNF654, ZNF675, ZNF681, ZNF683, ZNF700, ZNF708, ZNF714, ZNF80, ZNF83, ZNG1E, ZNHIT6, ZSWIM6, ZZZ3
Column: pone.0239654.s008.xlsx-Figure_2A_Poverty-name

Genes (143): ACTR6, AGL, AGTPBP1, AHCTF1, ALDH2, ANGEL2, APLP2, ARPC1B, ARPC4, ATOSA, BANK1, BIRC2, CA5B, CAMP, CD300C, CD44, CD99, CDA, CDC14A, CDKN2D, CEBPB, CEBPD, CTSD, CTSO, CTTN, DDX17, DDX3X, DDX3Y, DEFA1, DNAJB14, DUSP2, EBF1, EFHC2, EIF1AX, EIF1AY, EIF2AK2, ELOB, FAM53B, FCGRT, FCN1, GAPDH, GPBP1, GPX1, H1-10, HDC, HNRNPH3, IER3, IFI27L2, IFIH1, IMPA2, IMPDH1, INTS8, KDM5D, KDM6A, KLF12, KLHL42, KPNA3, LCN2, LUC7L3, MBNL1, MCEMP1, MFF, MIA2, MICU2, MIS18BP1, MYDGF, NCOA3, NFX1, NME2, NOL8, NSG1, ODF2L, OLFM4, PADI4, PDPK1, PGD, PHF20L1, PIK3CA, PLCXD1, PNN, PPCS, PRDX5, PTGES3, PTPN22, RAB33B, RBM26, RBM43, RNASEL, RNF130, RNGTT, RPS4Y1, RPS4Y2, S100A6, SACM1L, SAMD9, SDAD1, SENP6, SENP7, SERF2, SF1, SMARCA5, SNCA, SND1, SRSF11, SS18, SSR4, STAP1, TARDBP, TFG, THBS1, TIA1, TIAL1, TLR8, TMED7, TRAF5, TREML1, TRMT13, TSPO, TTC14, UBE4A, UGP2, USP48, USP9Y, UTY, VPS13B, VPS36, WRNIP1, WSB1, YTHDC1, ZBED1, ZFY, ZNF12, ZNF146, ZNF212, ZNF30, ZNF302, ZNF451, ZNF559, ZNF573, ZNF679, ZNF681, ZNF83, ZRSR2
Column: pone.0239654.s008.xlsx-Figure_2B_Gender-name

Genes (320): ABCB9, ACTN4, ADAM10, ADISSP, AGAP6, AGFG1, AGL, AGTPBP1, AHCTF1, AIM2, ALDH1A1, ALDH2, ANGEL2, ANTKMT, AP1S2, AP5M1, APBA3, APBB3, APRT, AQP10, ARHGDIA, ARHGEF1, ARL2, ARPC5, ARSA, ATOSA, ATP1B3, ATP5F1D, B3GALT4, BACC1, BAZ1A, BBS2, BICRA, BIRC2, BLK, BOLA2, BSG, BTAF1, C2CD5, C3AR1, C9orf72, CA2, CALR, CAMP, CAPZA1, CAPZA2, CASP2, CAST, CAT, CBX6, CCNT2, CCR2, CD19, CD1D, CD300C, CD300LF, CD36, CD96, CDC14A, CDC16, CENPK, CEP20, CEP295, CLEC2D, CLEC4A, COPE, CPOX, CRYBB2, CSNK1D, CSTF2, CTSL, CTSO, CXXC5, CYB561A3, CYB5R3, CYBA, CYP1B1, CYP4F3, CYP51A1, CYTIP, DDX17, DIAPH2, DICER1, DNAJC4, DSTYK, DUSP2, DUSP6, ECHDC2, EHBP1L1, EIF2AK2, EIF3M, EMILIN2, EPB41L3, ERICH1, ESAM, FAAP20, FAM76B, FBXO38, FLI1, FRG1, GIMAP4, GLMP, GNLY, GOLGA8B, GPAT3, GPBP1, GPR162, GPX1, H3C14, HARS2, HAVCR2, HCFC1R1, HEBP2, HHEX, HIGD1A, HLA-DPB1, HLA-DQB1, HLA-F, HNMT, HNRNPH3, HRK, HSPD1, IBTK, IDS, IER3, IFIH1, IFT74, IGLL1, IL12RB1, IMPA2, INSIG1, IRF3, ITGA4, ITGB1BP1, ITGB7, ITM2A, JMJD1C, KANSL1, KCTD12, KPNA3, LAMP2, LCN2, LCOR, LGALS3, LILRB3, LIPA, LMNA, LTBP4, MAFB, MAN2A1, MAP4K1, MBNL1, MED25, MEGF9, METAP2, MGST1, MIA2, MICU2, MINDY3, MIS18BP1, MORC3, MOSPD2, MS4A4A, MS4A6A, MSRB1, MTSS1, MXD3, MYC, NAPRT, NBPF20, NCOA3, NDUFAF5, NFE2, NFE2L2, NFKB2, NFX1, NINJ1, NNT, NSG1, NSMF, OLFM4, OSBPL7, PABPC3, PADI4, PAG1, PAPOLA, PARP9, PARVB, PASK, PCM1, PDPK1, PFKFB3, PFKL, PGAP6, PGLS, PIK3AP1, PJA2, PKN1, PLA2G4C, PLA2G7, PLCXD1, PLD3, PLOD1, PNKD, PON2, PPCS, PPFIBP2, PPM1F, PPP1R14B, PPT1, PRMT2, PROS1, PRRC2A, PSMG4, PTPN22, PYGL, RAB10, RABAC1, RAD21, RALY, RANGRF, RAP1B, RDH5, REX1BD, RGS18, RNASE2, RNPC3, RPS23, RSPRY1, RYK, S100P, S1PR4, SAMD9, SAMSN1, SCML1, SCYL2, SERPINE2, SF1, SF3B4, SH3YL1, SLA, SLC25A19, SLC30A7, SLC35A1, SLC39A8, SLC7A6, SMARCA5, SMARCB1, SNAPC4, SNCA, SNRNP70, SNX10, SNX6, SOCS2, SOCS3, SOS1, SREK1, SRM, SRSF10, SS18, STAP1, STX2, SVIL, SYNJ1, TAMM41, TANK, TBC1D10C, TBCD, TENT2, TFG, THEM6, TIA1, TICAM1, TLR5, TMEM14C, TMEM170B, TMEM176A, TMUB1, TMX3, TNFRSF13B, TNFRSF13C, TRAPPC1, TREML1, TSC22D1, TSPAN32, TST, TTC14, TUBD1, TXNDC5, UBA3, UBAC2, UBE4A, UBXN4, UNC13D, UPF2, USP48, VAV3, VNN2, VPS36, WASHC4, WDSUB1, WRNIP1, WSB1, XAB2, XPO4, YPEL2, ZAP70, ZBTB11, ZC3H12A, ZC3HC1, ZDHHC11, ZFPM1, ZMYM2, ZNF212, ZNF467, ZNF573, ZNF586, ZNF679, ZNF683, ZSWIM6
Column: pone.0239654.s008.xlsx-Figure_2C_Race-name

Genes (11): ALS2, CHMP2B, CHMP5, RAB22A, SNX10, STAM, STX6, SYNJ1, VPS36, VPS37A, WASHC4
Column: pone.0239654.s008.xlsx-Figure4B_EndosomeOrganization-name

Genes (7): IFIH1, LACTB2, LARP4, PABPC3, PNPT1, TIA1, TLR8
Column: pone.0239654.s008.xlsx-S2_Fig_PathwayGenes-name

Genes (7): ARL8B, RAB10, RAB22A, RAB8B, RALA, RAN, RAP1B
Column: pone.0239654.s008.xlsx-S2_Fig_PathwayGenes-name_1

Genes (34): ALS2, ANKFY1, ATP11B, CORO1A, CYTIP, EPS15, HAVCR2, MIB2, MYO1B, MYO5A, NUMB, PLEKHF2, PSEN1, PTP4A2, RAB1A, RAB22A, RAB32, RABGEF1, RPS6KC1, SGK3, SH3GL1, SNX16, SNX6, STAM, STX12, STX6, TFRC, TICAM2, TMEM165, TRAK1, USP10, VPS26A, WASHC4, WDR81
Column: pone.0239654.s008.xlsx-S3_Fig_EarlyEndosomePathway-name

Genes (33): AKT1, ATG10, ATP6V1A, C9orf72, CHMP2B, EXOC1, EXOC4, FEZ2, LAMP2, LGALS8, MFN1, MTERF3, PHF23, PIK3CA, PSEN1, RAB1A, RAB33B, RAB3GAP1, RRAGB, SIRT1, SNAPIN, SNX14, SNX6, SPTLC2, STAM, STX12, TMEM41B, TOMM40, VMP1, VPS26A, VPS36, VPS37A, WDR81
Column: pone.0239654.s008.xlsx-AutophagyRelatedGenes-Symbol_1

Genes (49): ABL1, AKT1, ANXA7, ATG10, ATM, ATP6V1A, C9orf72, CHMP2B, CLTC, EEF1A1, EXOC1, EXOC4, FEZ2, HK2, LAMP2, LGALS8, MFN1, MTERF3, OSBPL7, PHF23, PIK3CA, PSEN1, PTPN22, RAB1A, RAB33B, RAB39B, RAB3GAP1, RRAGB, SIRT1, SNAPIN, SNRNP70, SNX14, SNX6, SPTLC2, STAM, STUB1, STX12, TAB2, TMEM41B, TOMM40, TSPO, ULK2, USP10, VMP1, VPS13A, VPS26A, VPS36, VPS37A, WDR81
Column: pone.0239654.s008.xlsx-AutophagyRelatedGenes-Symbol_2

Paper: PMC7514036
